Paper: PMC9735320
Gene lists read by software from the paper's tables and supplementary files (Rummagene). Names were converted to human gene symbols, whatever the organism studied; row order is not kept.

Column: BMRI2022-2955359.pdf-4-Unnamed_0
Genes (15): BGN C1QTNF1 CCL19 CCL2 CEBPD CST1 CXCL9 DSTN EFEMP1 FILIP1L ID3 LUM RAB13 TFPI TIMP1
